Source: Rummagene, which extracts columns of genes from supplementary tables. Genes are given as human symbols even where the study used another organism, and not in the table's order.

Genes (93): ABCC5, ABTB3, ADAMTS19, AFF2, ANKS1A, BRSK1, C8orf34, CACNA2D2, CACNG2, CALCR, CCSER1, CDH4, CEP112, CNTNAP2, DLX1, DMD, DNER, DOCK11, DPP6, ELAVL2, ELAVL4, EML6, EPHA4, GABBR2, GABRA1, GABRB2, GAD1, GAD2, GALNT7, GALNT9, GALNTL6, GCLM, GDPD5, GRIP1, HCN1, IQSEC3, KCNC1, KCNC2, KCNIP1, KCNJ6, KCNQ3, KCTD8, KIAA1217, KIF26B, LAPTM4B, LHFPL3, LSAMP, LUZP2, MAP2, MAP7D2, MEGF11, METAP1D, NDST3, NHS, NOL4, NRG2, NRXN3, NSMF, NUCLEOLIN, NXPH1, PDE3A, PDE4D, PDZRN3, PKIB, PLXNA1, PPARGC1A, PROX1, PTCHD4, PTPRM, PTPRR, PXDN, RAB3C, RBFOX2, RBMS3, RIMS2, SETBP1, SLC32A1, SLC38A1, SLC8A3, SOX6, TENM2, TENM4, TMEM108, TMEM178B, TMEM65, UNC5C, UNC80, VIPR1, VSTM2A, XKR4, ZBED1, ZNF536, ZNF804A
Column: 41421_2022_506_MOESM3_ESM.xlsx-Chicken_signature_genes-Unnamed_24
Caption: cell types in the human, macaque, and mouse amygdala, respectively (Fig. 1e–g; Supplementary Fig. **S2**)  Supplementary Table S2

Genes (91): ABCG1, ACAP3, ACSS3, ADARB2, ADCY2, AGAP1, ANK3, ARHGEF28, ARHGEF3, BCAN, BCAS1, BRINP3, CDH19, CDH20, CHD7, CNTFR, COBL, COLEC12, CREB5, CTNNA3, DAAM2, DISC1, DLC1, DOCK1, DOCK10, DSCAM, DST, ELMO1, EPN2, ERBB4, FCHSD2, FMN1, FNBP1, GAB1, GRIK2, IL1RAPL2, ITGA9, ITPR2, KANK1, KCND2, KHDRBS3, KIF26B, KLF12, LRP1B, LRRC4C, MAGI2, MARCHF8, MBP, MID1, MTUS1, MYT1, NAV3, NCKAP5, NINJ2, NOVA1, NPAS3, NXPH1, OLIG2, PCDH15, PCDH9, PDGFRA, PDZD2, PHLPP1, PKP4, PLP1, PPP2R2B, PTPRF, PTPRK, PTPRZ1, REPS2, RRBP1, SASH1, SAT1, SEPTIN5, SLC35F1, SOX6, ST18, SYNE2, TCF7L2, TPPP, TRIO, TSPAN4, TSPAN9, TUB, UGT8, VCAN, WNK1, XYLT1, ZCCHC24, ZEB2, ZMIZ1
Column: 41421_2022_506_MOESM3_ESM.xlsx-Chicken_signature_genes-Unnamed_25
Caption: cell types in the human, macaque, and mouse amygdala, respectively (Fig. 1e–g; Supplementary Fig. **S2**)  Supplementary Table S2

Genes (94): ABTB3, ACVR2A, AFAP1, AFF3, ARPP21, CA10, CA2, CACNA1G, CACNA2D2, CACNG2, CADM1, CDH6, CNKSR2, CNTN4, CNTN6, CUX1, DACH1, DGKI, DPP4, EPHA3, FBXO34, FGF14, FGF9, FIGN, FRMPD4, FSTL4, GAS7, GCLM, GLS2, GNE, GRIK1, GRM8, HS3ST5, KALRN, KCNH5, KCNH7, KCNQ3, KCNT2, KHDRBS2, KLHL4, LRRC1, MAP2, MPPED2, NAV3, NKTR, NTNG1, OPCML, PAK1, PAPPA, PEX5L, POLR3H, PRICKLE2, PTPRD, PTPRG, PTPRT, R3HDM1, RBFOX1, RBFOX2, RIMS2, RORA, RORB, RTN4R, RUNX2, SATB1, SATB2, SGCD, SH3PXD2A, SLC24A2, SLC35F4, SLC4A4, SLCO3A1, SPHKAP, SPTAN1, ST8SIA1, STOX2, STRBP, STXBP5, SULF1, SVEP1, TAFA2, TBR1, TMEM123, TMEM163, TMEM196, TMEM233, TNC, TPK1, TRHDE, UNC5C, UTRN, ZDHHC2, ZFPM2, ZMAT4, ZNF385B
Column: 41421_2022_506_MOESM3_ESM.xlsx-Chicken_signature_genes-Unnamed_26
Caption: cell types in the human, macaque, and mouse amygdala, respectively (Fig. 1e–g; Supplementary Fig. **S2**)  Supplementary Table S2

Genes (96): ACSS3, ADCY7, AGMO, AMOT, BMPR1B, CCDC88C, CDH19, CHD7, COBL, COBLL1, CREB5, CTBP1, DAAM2, DISC1, DLC1, DNAAF9, DOCK1, EGF, ELMO1, ENPP2, EPAS1, FARP1, FGD3, FGD4, FGFR2, FGFR3, FGFRL1, FNBP1, GLI3, GPC5, GPM6B, GRM3, GULP1, IL1RAPL2, ITPK1, ITPR2, KCNG2, LFNG, LHFPL6, LRIG1, MAGI2, MAML2, MBP, MCC, MGLL, MSI2, MTHFD1L, NCKAP5, NDRG1, NFIA, NHSL1, NINJ2, NKAIN2, NKD1, NPAS3, NRCAM, PDZD2, PHLPP1, PLEKHG1, PLP1, PLPP3, PRDM16, PREX1, PREX2, PRKN, QKI, RBM3, RFX4, RGS6, RORA, RREB1, SALL1, SASH1, SEPTIN5, SH3KBP1, SIPA1L2, SLC15A2, SLC1A2, SLC1A3, SLC39A12, SLC44A3, SLC4A4, SLC6A11, SNTB1, SORCS2, ST18, TCF7L2, TFPI, TRPS1, TSPAN4, USH1C, USP6NL, VAV3, ZCCHC24, ZMIZ1, ZNF536
Column: 41421_2022_506_MOESM3_ESM.xlsx-Chicken_signature_genes-Unnamed_27
Caption: cell types in the human, macaque, and mouse amygdala, respectively (Fig. 1e–g; Supplementary Fig. **S2**)  Supplementary Table S2

Genes (93): ACTB, AGMO, AHCYL1, ALS2CL, AMOT, APOA1, B2M, BEND4, BMPR1B, BSG, CALD1, CALM1, CCDC88C, CLEC3B, COBLL1, CTBP1, EEF1A1, EGF, ELOVL2, FARP1, FGFR3, FGFRL1, FRMD3, FTH1, GAPDH, GLI2, GLI3, GPC5, GPM6B, GRK5, GRM3, GSN, HBA1, HSP90AA1, IGFBP7, KCNQ5, LHFPL6, LRIG1, MAML2, MRAS, MSI2, MT-ATP6, MT-CO1, MT-CO2, MT-CO3, MT-CYB, MT-ND1, MT4, MYLK, MYO3B, NFIA, NHSL1, NKAIN4, NKD1, NPAS3, NRCAM, NTRK2, PLEKHG1, PLPP3, PLTP, PODXL, PRDM16, PREX2, PRKN, PTGDS, QKI, RFX4, RGS5, RGS6, RORA, RPL19, RPLP1, RPS15, RPS19, SDC2, SLC13A3, SLC15A2, SLC1A2, SLC1A3, SLC39A12, SLC4A4, SLC6A1, SLC6A11, SNTB1, SPARC, SPON1, ST6GAL1, TFPI, TMSB4X, TNS1, TRPS1, UBB, VWF
Column: 41421_2022_506_MOESM3_ESM.xlsx-Chicken_signature_genes-Unnamed_28
Caption: cell types in the human, macaque, and mouse amygdala, respectively (Fig. 1e–g; Supplementary Fig. **S2**)  Supplementary Table S2

Genes (88): ABTB3, ADAMTSL1, ADARB2, ADCY2, APP, BMPER, CACNA1B, CACNG2, CDH2, CDH20, CHL1, CNR1, CORIN, CSMD3, CTNNA2, DLX1, DLX5, DSCAM, DSCAML1, EDIL3, EPHA5, ERBB4, EYA2, FGF9, GABBR2, GAD1, GAD2, GALNT14, GAS7, GRIA1, GRIK2, GRIN2B, GRIP1, HIPK2, HTR2C, IQSEC1, KCNC1, KCNC2, KCNIP1, KCNN2, KIAA1217, KIAA1549L, KIRREL3, LARGE1, LUZP2, MAN1A1, METAP1D, NDST3, NELL1, NETO2, NFIA, NHS, NKAIN2, NKD1, NOL4, NRXN1, NRXN3, OSBPL3, OXR1, PDZRN3, PHKB, PKD1, PLCB4, PLD5, PPM1H, PROX1, PTPRD, RASAL2, RBMS3, SGK1, SLC6A11, SNTG1, SORCS3, SOX1, STARD13, SYP, TAFA5, TCF12, TCF3, TMEFF2, TMEM131, VSNL1, VWC2L, WNT7B, ZBTB32, ZEB2, ZNF536, ZNF804B
Column: 41421_2022_506_MOESM3_ESM.xlsx-Chicken_signature_genes-Unnamed_29
Caption: cell types in the human, macaque, and mouse amygdala, respectively (Fig. 1e–g; Supplementary Fig. **S2**)  Supplementary Table S2

Genes (92): ABCC4, ADAM10, ADAT1, ADGRL4, AFDN, APCDD1, ATP10A, BICD1, CA4, CCDC85A, CD34, CDH5, CEP128, CGNL1, COBL, COBLL1, COL5A2, CRIM1, DIO2, DOCK1, DOCK9, DUSP1, EBF1, EFEMP1, EGFL7, EPAS1, ERG, ETS1, EXOC4, FER1L6, FGD5, FLI1, FLT1, FNBP1L, FOXN3, FOXP1, GMDS, GPR146, GSK3B, HMCN1, ID1, IL1RAPL2, JCAD, KANK3, KARS1, KIF13B, KITLG, LDB2, LEF1, LRP8, MAP3K5, MAST4, MECOM, NCOA2, NFIA, NKD1, NOVA1, PARD3, PICALM, PLXND1, PODXL, PPFIBP1, PPM1L, PRRG1, PTPRB, PTPRG, PTPRM, RASSF3, RBMS3, RHOJ, RUNX1T1, SDK1, SH3BP4, SHROOM2, SLC16A7, SLC2A1, SLC38A2, SLC7A1, SLC7A5, SLC9A3, SORBS1, ST6GAL1, STOX2, SVIL, SYNE2, TCIM, TFPI2, TNFSF10, TSHZ3, TSPAN5, UTRN, VWF
Column: 41421_2022_506_MOESM3_ESM.xlsx-Chicken_signature_genes-Unnamed_30
Caption: cell types in the human, macaque, and mouse amygdala, respectively (Fig. 1e–g; Supplementary Fig. **S2**)  Supplementary Table S2

Genes (91): ADCY2, AFAP1L2, AGAP1, AKAP9, ANTXRL, ARHGAP42, ARHGAP5, ARSJ, AUTS2, BCAN, BCAS1, CADM2, CCNY, CDH20, CHD7, CLASP1, COLEC12, CRIM1, CTTNBP2, CYTH3, DAB1, DNAAF9, DOCK1, DOCK10, DOCK4, EPS8, FAM13C, FNIP1, FRMD4A, FYN, GAB1, GALNT2, HIPK2, ITGA9, ITPR2, KANK1, KCND2, KCNG2, LRRC7, LUZP2, MAML2, MAP1A, MAP4K4, MAP4K5, MDGA1, MICAL3, MTSS1, NLGN4Y, NRCAM, NUBPL, NXPH1, OGT, OLIG2, PCDH17, PHYHIPL, PLP1, PLXNB2, PPP1R16B, PPP1R9A, PPP2R2B, PRAG1, PREX2, PTPRD, PTPRJ, QKI, SASH1, SEMA3D, SEPTIN5, SLC35F1, SLC44A5, SOX6, SPOCK3, ST7, STRN, TCF7L2, TENM1, TET2, TNR, TPPP, TRIO, TSPAN2, TSPOAP1, UGT8, UST, VCAN, WTIP, ZCCHC24, ZEB2, ZNF488, ZNF516, ZNRF2
Column: 41421_2022_506_MOESM3_ESM.xlsx-Chicken_signature_genes-Unnamed_31
Caption: cell types in the human, macaque, and mouse amygdala, respectively (Fig. 1e–g; Supplementary Fig. **S2**)  Supplementary Table S2

Genes (91): ABCA2, ACSS3, ADGRL2, ANK3, ANKRD10, ARHGEF28, ARHGEF3, BCL2, BRSK1, CDH13, CDH19, CMIP, CREB5, CTNNA3, CYTH3, DAAM2, DAB1, DIP2B, DISC1, DLC1, DLG1, DLG5, DOCK1, DOCK10, DST, EDIL3, ELMO1, ENPP2, ERBB4, FIGN, FMN1, FNBP1, FRY, GAB1, GRIK2, GRM7, GULP1, HECW1, HMCN1, IL1RAPL2, KANK1, KLF12, LDLRAD4, LRCH1, MAGI2, MARCHF8, MARK1, MBP, MTUS1, NCKAP5, NINJ2, NKAIN2, NTM, PARD3B, PCDH9, PDZD2, PHLPP1, PHYHIPL, PIK3CB, PKP4, PLP1, POLR3G, PPFIBP2, PPP1R16B, PPP2R2B, PRIMA1, PTK2, PTPN3, PTPRF, PTPRK, QKI, RRBP1, SASH1, SEPTIN5, SEPTIN7, SH3KBP1, SLAIN1, ST18, TCF12, TMEM132B, TPPP, TSPAN4, TSPAN9, TTLL7, UGT8, VMP1, WNK1, ZDHHC14, ZEB2, ZMIZ1, ZNF536
Column: 41421_2022_506_MOESM3_ESM.xlsx-Chicken_signature_genes-Unnamed_32
Caption: cell types in the human, macaque, and mouse amygdala, respectively (Fig. 1e–g; Supplementary Fig. **S2**)  Supplementary Table S2

Genes (91): ABTB3, ADCYAP1R1, ANO1, ANXA5, APP, BCL6, CALB1, CAMK1D, CDH2, CDH7, CKLF, CNR1, CRTAC1, CSMD3, DOC2B, DPP10, DPP6, DSCAML1, ERC2, FGF13, FGF14, FGF9, FRMD4B, FSTL5, GABBR2, GABRA1, GABRB2, GABRG3, GAD2, GALNT17, GALNTL6, GFRA4, GMDS, GRIA3, GRIA4, GRIP1, GRIP2, IGF1, KCNG2, KCNIP4, KCNN2, LAMP5, LRRTM4, LUZP2, MAF, MAN1A1, MEF2C, METAP1D, MMP16, MYCBP2, NDST3, NFIA, NFIB, PCDH15, PDE4D, PDZRN3, PDZRN4, PHACTR2, PKIB, PLCB4, PPARG, PPARGC1A, PPM1H, PRKCA, PTCHD4, PTPRT, RAB3C, RASSF8, RELN, RGS7, RIMBP2, RIMS2, RPRM, SLC20A2, SLC28A3, SLC2A13, SLC6A1, SPHKAP, TCF12, TCF3, TMEM132B, TMEM132C, TMEM178B, TNR, TRPC4, TRPS1, TSHZ2, VSTM2A, VWC2L, WWOX, ZNF536
Column: 41421_2022_506_MOESM3_ESM.xlsx-Chicken_signature_genes-Unnamed_33
Caption: cell types in the human, macaque, and mouse amygdala, respectively (Fig. 1e–g; Supplementary Fig. **S2**)  Supplementary Table S2

Genes (99): ACSBG1, ADCY7, ADCYAP1R1, AGAP1, AGMO, AMOT, APOA1, ASPA, BMPR1B, CADM1, CALCRL, CCDC88C, CD82, CDK14, CMIP, CSF1R, CSF2RA, CTBP1, CTNNA2, CXXC4, CYRIB, DDX5, DENND1B, DOCK2, DOCK4, EGF, ELOVL2, ENTPD2, FARP1, FGD3, FGD4, FGFR3, FGFRL1, FRMD3, GLI2, GLI3, GPC5, GPM6B, GRK5, GRM3, IGSF11, ITPR2, KCNQ5, LFNG, LHFPL6, LIMS1, LRIG1, LYN, MAML2, MSI2, MT4, MTHFD1L, MTSS1, NFIA, NHSL1, NKAIN4, NPAS3, NRCAM, NTRK2, PARD3, PID1, PLEKHG1, PRDM16, PREX1, PREX2, PRKN, PTPRC, QKI, RBPJ, RFX4, RGS17, RGS6, RORA, RREB1, RUNX1, SALL1, SAT1, SEMA6D, SH2D6, SH3KBP1, SIPA1L2, SLC15A2, SLC1A2, SLC1A3, SLC39A12, SLC4A4, SLC6A11, SNTB1, SPRED1, TBC1D5, TCF7L2, TFPI, TGFBR2, TRPS1, USP6NL, VAV3, WDFY3, ZEB1, ZNRF3
Column: 41421_2022_506_MOESM3_ESM.xlsx-Chicken_signature_genes-Unnamed_34
Caption: cell types in the human, macaque, and mouse amygdala, respectively (Fig. 1e–g; Supplementary Fig. **S2**)  Supplementary Table S2

Genes (97): ADARB2, ADCY6, ADGRL3, AK5, AKAP9, ANO3, ARHGAP6, ARHGEF9, ASTN2, AUTS2, BCL11A, BCL11B, CACNA2D3, CASZ1, CDH4, CHRM3, CNTFR, CNTN5, CPLX1, DGKB, DOK6, DPP10, DPP6, EBF1, EFNA5, ENOX1, ERBB4, ESRRG, FNBP1L, FOXP1, FOXP2, FSTL4, FSTL5, GABRA5, GABRB3, GABRG3, GALNT14, GALNTL6, GRIA1, HS6ST1, ITPR1, KCND3, KCNIP1, KCNK2, KIF26B, KIRREL3, LDB2, LRP8, LRRC7, LSAMP, MAST4, MCTP1, MEIS2, MGAT4C, MMEL1, NECAB1, NETO1, NKAIN3, NOVA1, NRG2, NRXN3, NTRK3, OPCML, PBX3, PCDH10, PCP4, PDE10A, PDE1A, PDE1C, PDE7B, PHACTR1, PLXNA4, POLR3F, PPP1R9A, PPP3CA, PRKAR2B, PRKCE, RASGEF1A, RASGRP1, RERG, ROBO1, RORB, RUNX1T1, RYR3, SAMD12, SHC3, SNAP25, SPOCK3, ST6GALNAC5, SV2C, SYNDIG1, TENM4, TNIK, TSHZ1, UNC13B, USH2A, VSTM2A
Column: 41421_2022_506_MOESM3_ESM.xlsx-Chicken_signature_genes-Unnamed_35
Caption: cell types in the human, macaque, and mouse amygdala, respectively (Fig. 1e–g; Supplementary Fig. **S2**)  Supplementary Table S2

Genes (92): ABCA2, ABCC4, ACSS3, ANK3, ARHGEF28, ARHGEF3, ATP10A, CCDC85A, CDH19, COBL, COBLL1, CREB5, CTNNA3, CYTH3, DAAM2, DISC1, DLC1, DOCK1, DOCK10, DOCK9, EBF1, EGFL7, ELMO1, ENPP2, ERBB4, FLI1, FLT1, FMN1, FNBP1, FOXN3, FRYL, GAB1, GRIK2, GRM7, GULP1, HMCN1, IL1RAPL2, KANK1, KARS1, KIF13B, LEF1, LRCH1, LRP8, MAGI2, MAOA, MARK1, MBP, MCC, MECOM, MIEN1, MTUS1, NCKAP5, NINJ2, NKAIN2, NKD1, PALM2AKAP2, PARD3B, PDZD2, PHLPP1, PHYHIPL, PKP4, PLP1, PODXL, PPFIBP1, PPFIBP2, PPP1R16B, PPP2R2B, PRRG1, PTPN3, RASSF3, RERE, RRBP1, SASH1, SEPTIN5, SH3KBP1, SLC2A1, SLC38A2, SLC44A5, ST18, ST6GAL1, SVIL, TCF12, TJP2, TPPP, TSPAN4, TSPAN9, UGT8, VMP1, VWF, WNK1, ZEB2, ZNF536
Column: 41421_2022_506_MOESM3_ESM.xlsx-Chicken_signature_genes-Unnamed_36
Caption: cell types in the human, macaque, and mouse amygdala, respectively (Fig. 1e–g; Supplementary Fig. **S2**)  Supplementary Table S2

Genes (92): AGMO, ANGPT1, AQP4, BAZ2B, BBS9, BMPR1B, CADM1, CARMIL1, CC2D2A, CCDC88C, CCDC91, CDC14A, CDH2, CDK14, COBL, COL22A1, CRB2, CTBP1, CTNNA2, DNAAF9, DNAH5, DPF3, EGF, FARP1, FGFRL1, FHOD3, FYN, GLI2, GLI3, GPC5, GPM6B, IDS, ITPK1, ITPRID1, KCNQ5, LDB2, LHFPL6, LRIG1, MLC1, MSI2, MTHFD1L, MYO3B, NFIA, NHSL1, NKAIN4, NPAS3, NR2E1, ODAD2, PACRG, PARD3, PDE9A, PLEKHG1, PLPP3, PLXNB2, PRDM16, PREX1, PRKN, PTPRK, PTPRZ1, QKI, RBM3, RBMS3, RFX4, RGS6, RORA, SALL1, SDC2, SHISA9, SLC15A2, SLC1A2, SLC1A3, SLC39A12, SLC44A3, SLC4A4, SLC6A11, SOX5, SOX6, SPAG16, SYNE1, TCF7L2, TENM3, TGFBR2, TMTC2, TNC, TNFRSF19, TRA2A, TRPS1, USP6NL, ZFHX4, ZMIZ1, ZNF438, ZNRF3
Column: 41421_2022_506_MOESM3_ESM.xlsx-Chicken_signature_genes-Unnamed_37
Caption: cell types in the human, macaque, and mouse amygdala, respectively (Fig. 1e–g; Supplementary Fig. **S2**)  Supplementary Table S2

Genes (89): ACSS3, ADARB2, ALCAM, ANK3, BCL11A, BRSK1, CACNA2D3, CACNB2, CADPS2, CDH19, CNTN5, COL12A1, CREB5, CTNNA3, DAAM2, DGKB, DGKH, DIP2C, DLC1, DOK6, DPP6, DSCAM, EEPD1, ELMO1, ENOX1, ENPP2, ERBB4, FAT3, FGF14, FNBP1, FOXP2, FRMPD4, GRIA3, GRIK2, GRIK3, GRIP1, GRM7, GRM8, IL1RAPL2, KALRN, KANK1, KCNB2, KCNIP1, KIRREL3, LHFPL3, LINGO2, LRP1B, LRRTM3, MAGI2, MAP7, MBP, MEIS2, NINJ2, NKAIN2, NRXN3, PBX3, PDE1C, PDZD2, PIP5K1B, PLP1, PLPPR4, POLR3E, PPFIA2, PPM1H, PPP1R16B, PRKCE, PTGR3, PTPN3, RAPGEF4, RIMS2, RUNX1T1, SEPTIN5, SH3KBP1, SNTG1, SNTG2, SORCS3, SPHKAP, SPOCK3, ST18, SV2C, TENM2, TMEM132B, TPPP, TSHZ1, TSPAN4, UGT8, UTRN, VSNL1, ZNF536
Column: 41421_2022_506_MOESM3_ESM.xlsx-Chicken_signature_genes-Unnamed_38
Caption: cell types in the human, macaque, and mouse amygdala, respectively (Fig. 1e–g; Supplementary Fig. **S2**)  Supplementary Table S2

Genes (98): ACAP3, ADARB2, ADCY2, BCAN, BICD1, BMPR1B, BRINP3, CDH13, CDH20, CNTFR, COBL, COLEC12, CTNNA2, CTTNBP2, CXXC4, DOCK1, DPF3, DSCAM, EGF, EGFR, EPS8, FARP1, FGFR3, FGFRL1, FHOD3, FRMD3, FYN, GLI3, GPC5, GPM6B, GRK5, GRM3, ITGA9, ITPR2, KCND2, KCNG2, KCNQ5, KIF26B, LHFPL6, LIMS1, LRIG1, LRRC4C, LUZP2, MAML2, MAP4K4, MSI2, MTSS2, MYT1, NAV3, NCAM2, NCKAP5, NFIA, NHSL1, NOVA1, NPAS3, NRCAM, NTM, NTRK2, NXPH1, OLIG2, PCDH15, PDGFRA, PID1, PIK3R1, PLEKHG1, PLXNB2, PREX1, PREX2, PRKN, PTPRZ1, QKI, RBMS3, REPS2, RFX4, RORA, SASH1, SAT1, SGCZ, SH3RF1, SLC13A3, SLC15A2, SLC1A2, SLC1A3, SLC35F1, SLC4A4, SLC6A11, SOX5, SOX6, SYNE2, TCF7L2, TFPI, TRIO, TUB, UST, VCAN, ZCCHC24, ZMIZ1, ZNF521
Column: 41421_2022_506_MOESM3_ESM.xlsx-Chicken_signature_genes-Unnamed_39
Caption: cell types in the human, macaque, and mouse amygdala, respectively (Fig. 1e–g; Supplementary Fig. **S2**)  Supplementary Table S2

Genes (88): ABCA2, ACSS3, ADAM12, ADD1, ANK2, ANK3, APP, ARHGEF3, BCAS1, BICD2, CCNY, CERCAM, CNP, CNTN1, CREB5, DAAM2, DISC1, DLG1, DLG5, DOCK1, ELMO1, ELOVL7, ENPP6, ERBB4, FGFR2, FMN1, FNBP1, GAB1, GAS7, GRIK2, GRM7, IL1RAPL2, ITPK1, JMJD1C, KANK1, KIF21A, KLHL9, LDLRAD4, LIN7A, LRCH1, LRCH3, MAGI2, MARCHF8, MARK1, MBP, NBEAL1, NCKAP5, NFASC, NINJ2, NKAIN2, NRXN3, PCDH9, PDZD2, PHYHIPL, PKP4, PLP1, PPFIBP2, PPP2R2B, PRIMA1, PTK2, PTPN3, QKI, RRBP1, SASH1, SEMA6D, SEPTIN5, SEPTIN9, SH3KBP1, SLC44A5, SORCS2, ST18, TAOK1, TCF12, TCF7L2, TGFB3, TMEM132B, TPD52L1, TPPP, TRIP12, TSPAN4, TSPAN9, TTLL7, UGT8, VMP1, VTI1A, WNK1, ZEB2, ZNF536
Column: 41421_2022_506_MOESM3_ESM.xlsx-Chicken_signature_genes-Unnamed_40
Caption: cell types in the human, macaque, and mouse amygdala, respectively (Fig. 1e–g; Supplementary Fig. **S2**)  Supplementary Table S2

Genes (97): ABLIM2, ADCY8, ADK, ANK3, ANKRD44, ARHGAP26, ASPG, ASXL3, ATP2A3, ATP2B1, ATP2B4, CACNA1B, CACNA2D1, CACNG3, CAMK1D, CAMK2A, CAMKK1, CDH19, CDH22, CDK6, CHRM3, CHST8, CMSS1, CNKSR2, CNOT11, CNTN3, CNTN4, CPEB4, CPLX1, CPNE4, CRHR2, CSMD1, DACH2, DGKI, DLGAP2, EPHA3, EPHA5, EPHA7, ERC2, FGF12, FSTL4, GABBR2, GALNT17, GLIS1, GRIA4, GRM1, GRM5, GSG1L, GUCY1A2, HPCAL1, IFT22, IRAG2, KCNC2, KCNJ6, KCTD16, KHDRBS2, LINGO1, LMO1, LMO7, LRRTM4, MAPKBP1, MARCHF1, MEF2C, NCALD, NEGR1, NELL1, NRN1, NWD2, OLFM1, PCSK2, PLCB1, PLXNA4, PPFIA2, PPP1R14C, PPP3CA, PRICKLE1, PRKAG2, RAPGEF5, RASGEF1B, RBMS1, RGS7, RTN4R, RYR3, SDK1, SESN3, SLC17A6, SLC39A11, SLIT3, SNAP25, SPNS2, TAFA1, TAGLN3, TANC2, THSD4, TIAM1, TMEFF2, TSHZ2
Column: 41421_2022_506_MOESM3_ESM.xlsx-Chicken_signature_genes-Unnamed_41
Caption: cell types in the human, macaque, and mouse amygdala, respectively (Fig. 1e–g; Supplementary Fig. **S2**)  Supplementary Table S2

Genes (95): ABTB3, ADAMTS17, ADCY6, ADGRA1, AIFM3, AKAP12, ALX4, ANTXR1, ARHGAP10, ATP1B3, BNC2, CALD1, CHRDL1, COL1A1, COL1A2, COL3A1, COL5A1, COL5A2, COLEC12, CPED1, CRIM1, CST3, DDX5, DSP, EBF1, EBF3, EFEMP1, EFNB1, EML4, EPHA3, EPS8, ESRRG, EYA4, FIGN, FOXP1, FREM1, GJA1, GLI2, GMDS, HMCN1, HNRNPA3, KCNK2, KCNQ5, KCNT1, LY75, MCC, MOV10L1, MT-CO1, MT-CO3, NFIA, NHS, NKD1, NR2F2, PARD3, PBX1, PCCA, PDE5A, PDE6B, PDZRN3, PDZRN4, PELO, PKP2, PRDM6, PRRX1, PTGDS, RARB, RASA3, RASGRF2, RASSF8, RBMS3, REPS2, RHOJ, SDK1, SHROOM2, SLC13A3, SLC26A1, SLC38A2, SLC6A1, SLC6A13, SLC9A2, SPTBN1, SVIL, TBX15, TCF7L2, TFAP2B, TJP1, TNS1, TRPC3, TRPM3, TSHZ2, UST, ZFHX4, ZIC2, ZNF423, ZNF521
Column: 41421_2022_506_MOESM3_ESM.xlsx-Chicken_signature_genes-Unnamed_42
Caption: cell types in the human, macaque, and mouse amygdala, respectively (Fig. 1e–g; Supplementary Fig. **S2**)  Supplementary Table S2

Genes (94): ABCG1, ACAP3, ADARB2, ADCY2, AGAP1, ANKRD10, ANO6, ARHGEF3, ATRNL1, BRINP3, CAMK1D, CDH20, CDK5RAP1, CHD7, CNTFR, COBL, COLEC12, CTTNBP2, CXXC4, CYRIB, CYTH4, DOCK1, DOCK10, DOCK4, DSCAM, DST, EPN2, ETV1, FCHSD2, GRIK4, IL1RAPL1, ITGA9, ITGB2, ITPR2, KCND2, KHDRBS3, KIF26B, LAMA4, LHFPL3, LRMDA, LRP1B, LRP8, LRRC4C, LUZP2, MAP3K1, MAP3K5, MTSS1, MYO9B, MYT1, NAV3, NCAM2, NLGN4Y, NOVA1, NPAS3, NRXN1, NXPH1, OLIG2, PCDH15, PCDH17, PDGFRA, PID1, PREX1, PSPC1, PTPRZ1, RASA3, RBM10, RBM47, RBPJ, REPS2, RUNX1, SALL1, SAT1, SEMA3D, SGCZ, SIPA1L2, SLC35F1, SLC9A9, SMOC2, SOX6, SPEN, SPRED1, SYNE2, TNFAIP8, TNR, TRIO, TUB, UST, VAV3, VCAN, VSTM4, WSB1, XYLT1, ZCCHC24, ZFPM2
Column: 41421_2022_506_MOESM3_ESM.xlsx-Chicken_signature_genes-Unnamed_43
Caption: cell types in the human, macaque, and mouse amygdala, respectively (Fig. 1e–g; Supplementary Fig. **S2**)  Supplementary Table S2

Genes (89): ADARB2, ALCAM, ANO6, ARHGAP6, ATP8A1, BCL11A, CACNA1C, CACNA2D3, CAMK1D, CBLB, CMIP, CNTN5, CSF1R, CYRIB, CYTH4, DCLK3, DGKB, DIP2C, DOCK2, DOK6, DPP10, DPP6, ENOX1, FAT3, FGF13, FOXP2, FSTL5, FYB1, GAD1, GRIK3, GRIP1, GRIP2, GRM4, GRM8, INPP5D, ITGA8, ITGB2, JAK1, KALRN, KCNB2, KCNIP1, KCNK9, KCNMA1, KIRREL3, LHFPL3, LINGO2, LRP1B, MEIS2, MTSS1, NRXN3, PBX3, PDE1C, PID1, PPM1H, PRKCB, PRKCE, PTPN5, PTPRC, PTPRN2, PTPRR, PTPRT, RBPJ, REV3L, RIMS2, RUNX1, RUNX1T1, SALL1, SAT1, SH2D6, SH3KBP1, SIAH3, SIPA1L2, SLC4A7, SLIT3, SNTG1, SNTG2, SORCS3, SPHKAP, SPOCK3, ST6GAL2, SYN3, TBC1D4, TENM2, TIAM2, TNIK, TRPM3, TSHZ1, UTRN, VAV3
Column: 41421_2022_506_MOESM3_ESM.xlsx-Chicken_signature_genes-Unnamed_44
Caption: cell types in the human, macaque, and mouse amygdala, respectively (Fig. 1e–g; Supplementary Fig. **S2**)  Supplementary Table S2

Genes (92): ACAP3, ADARB2, ADGRL3, AFF2, ANKRD10, AUTS2, BRINP3, C12orf75, CCSER1, CDH13, CDH2, CDH8, CEP250, CHST8, CNTFR, COLEC12, CTTNBP2, DHRS3, DOCK10, DOCK7, DSCAM, DST, EIF4G3, EPHA3, EPHA5, EPHB1, EPN2, ERC1, EZH2, FAM107B, FCHSD2, FUS, GPR85, GSG1L, HMCN1, ITGA9, ITPR2, KCND2, KCNK9, KCNQ2, KCTD1, KHDRBS3, KIF26B, LAMA4, LRCH2, LRP1B, MEX3A, MEX3B, MPHOSPH8, MYT1, NEXMIF, NLGN4Y, NOVA1, NPAS3, NRXN1, NXPH1, OLIG2, PCDH15, PCDH9, PDGFRA, PHLDB2, PLEKHA5, PLPP4, PLXNA1, PPFIA2, PTN, PTPRK, PTPRN2, PTPRZ1, RASA3, REPS2, RET, SEMA3D, SEMA5A, SH3D19, SLC35F1, SMURF2, SORCS3, SOX6, SPNS2, SRGAP1, TAFA1, TLL1, TNC, TNR, TOX3, TRIO, TUB, TUBB2B, UBR2, VCAN, ZCCHC24
Column: 41421_2022_506_MOESM3_ESM.xlsx-Chicken_signature_genes-Unnamed_45
Caption: cell types in the human, macaque, and mouse amygdala, respectively (Fig. 1e–g; Supplementary Fig. **S2**)  Supplementary Table S2

Genes (91): ANKRD10, ARHGAP11B, ASPM, BAZ1B, BRCA1, BRINP3, BUB1B, CACNA1D, CCDC88A, CD109, CENPE, CENPF, CENPI, CENPP, CNTLN, CNTRL, COBL, COLEC12, CTTNBP2, DIAPH3, DLGAP5, DOCK1, DOCK10, DSCAM, DST, EPHB6, EPN2, EPS8, ESPL1, EZH2, FBXO39, GARNL3, GPSM2, IL1RAPL1, ITGB3BP, ITPR2, KCND2, KIF14, KIF18A, KIF26B, KIF4B, KLF12, KLHDC1, LPP, LRRC4C, MAML2, MEGF11, MID1, MTA1, MYT1, NCAPD2, NCAPG2, NOVA1, NRXN1, NUSAP1, NXPH1, OLIG2, OPA1, PCDH15, PCNT, PDE3B, PDGFRA, PODXL, POLQ, PRP4K, PSPC1, PTPRK, PTPRZ1, RAD51B, RBM3, RTKN2, SCN9A, SGCD, SLC22A23, SLC35F1, SMC2, SMC4, SPC25, SPIDR, SRGAP1, SYNE2, TMEM135, TMEM178B, TOP2A, TPX2, TTK, TUB, UBE2C, USP24, ZCCHC24, ZNF821
Column: 41421_2022_506_MOESM3_ESM.xlsx-Chicken_signature_genes-Unnamed_46
Caption: cell types in the human, macaque, and mouse amygdala, respectively (Fig. 1e–g; Supplementary Fig. **S2**)  Supplementary Table S2

Genes (50): ADGRL2, ATP6V1H, CACNA1A, CACNA1E, CALN1, CDH13, CDH18, CDH9, CHRM3, CNTN5, DAB1, DGKB, DOCK4, DSCAM, EPHA6, FRMPD4, GREB1L, GRID2, GRIN2A, GRM7, HS6ST3, IL1RAPL1, KCNQ5, KIRREL3, LINGO2, LRP1B, LSAMP, NCAM2, NRXN3, NTM, OPCML, PCDH7, PDE1A, PDE4D, PLCB1, PTPRD, PTPRK, RASGRF2, RGS7, RIMS2, ROBO1, ROBO2, SGCZ, SLIT3, ST6GALNAC5, SYN3, TENM2, TIAM1, XKR4, ZFPM2
Column: 41421_2022_506_MOESM8_ESM.xlsx-Weighted_genes-Unnamed_1
Caption: and VGLL3 neuronal cell types were highly conserved in mammals (Fig. 4d; Supplementary Fig. **S7**)  Supplementary Table S7

Genes (50): AIG1, CADPS2, CCDC91, CDKL5, CHRM3, CNTN5, DOK6, DPP10, DSCAM, ENOX1, EPHA4, ESRRG, FHIT, FLRT2, FNBP1L, FUT9, GALNTL6, GAREM1, GDA, GRIP1, GRK3, GULP1, KCNT2, KHDRBS2, KHDRBS3, KIRREL3, LIN7A, LMO3, LRP1B, LSAMP, MEF2C, MGAT4C, MLIP, MTUS2, NCAM2, OPCML, PCDH17, PLCG2, PRKCB, PRKG1, PTPRD, RALYL, ROBO1, RORA, SLC2A13, SLIT2, SNTG1, SOX5, TENM2, VSNL1
Column: 41421_2022_506_MOESM8_ESM.xlsx-Weighted_genes-Unnamed_2
Caption: and VGLL3 neuronal cell types were highly conserved in mammals (Fig. 4d; Supplementary Fig. **S7**)  Supplementary Table S7

Genes (50): ABLIM1, ANKRD29, ARHGAP6, ATP6V1H, CACNA1A, CALN1, CCBE1, CDH13, CDH4, CDH7, CDH9, COL25A1, DGKB, DGKG, EPB41L2, FRAS1, FSTL4, GALNT13, GMDS, GNAL, GPC5, GREB1L, GRIN2A, KIRREL3, LAMA3, MEGF11, MEIS2, MOXD1, NKAIN3, PARD3, PCDH15, PTPRK, RASGRF2, RCAN2, ROBO1, ROBO2, RPS6KA2, SEMA3D, SEMA5A, SGCZ, SHISA9, SLC24A3, SLC35F3, SPON1, ST6GALNAC5, SYN3, TACR3, TG, TIAM1, ZFPM2
Column: 41421_2022_506_MOESM8_ESM.xlsx-Weighted_genes-Unnamed_3
Caption: and VGLL3 neuronal cell types were highly conserved in mammals (Fig. 4d; Supplementary Fig. **S7**)  Supplementary Table S7

Genes (50): ADGRL2, CADPS2, CDH10, CNTN4, CNTN5, DOK6, DPP10, DTNA, EFNA5, EPHA7, FUT9, GLCCI1, GRIP1, HS6ST3, HTR2C, IL1RAPL1, KCNH7, KCNQ3, KCNT2, KHDRBS2, KLHL32, LINGO2, LRP1B, MMP16, MTUS2, MYRIP, NCAM2, NKAIN2, NRG1, NRXN3, OPCML, OPRM1, PARP8, PDE4D, PDZRN4, PEX5L, PLXDC2, PTPRD, RALYL, RIMS2, ROBO1, ROBO2, RUNX1T1, SFMBT2, SGCZ, SH3GL3, SOX5, TMEM117, TMEM232, UNC13C
Column: 41421_2022_506_MOESM8_ESM.xlsx-Weighted_genes-Unnamed_4
Caption: and VGLL3 neuronal cell types were highly conserved in mammals (Fig. 4d; Supplementary Fig. **S7**)  Supplementary Table S7

Genes (50): ADCY8, ADGRV1, AKAP13, ANO4, BDNF, CALCRL, DOK5, FOSL2, FRMD5, GAREM1, GDA, GREM2, HDAC9, HSD17B12, HTR4, KCNAB1, KCNK1, KCNQ3, MAML3, MLIP, MYO1E, NCKAP5, NEDD4L, NPAS2, NR4A3, NREP, NRSN1, OTOGL, PAM, PCSK1, PDE10A, PPARGC1A, PRKCB, PTPRO, RAI14, RASGRF1, RNF150, SEMA6A, SHC3, SHC4, SLC24A3, SLC2A13, SORCS3, STAC, TEK, TENM3, THRB, TMTC1, TNR, TRPS1
Column: 41421_2022_506_MOESM8_ESM.xlsx-Weighted_genes-Unnamed_5
Caption: and VGLL3 neuronal cell types were highly conserved in mammals (Fig. 4d; Supplementary Fig. **S7**)  Supplementary Table S7

Genes (50): ADCY8, ARID5B, BCL11A, CADPS2, CCDC85A, CDH7, CDKL5, CHRM3, CLMN, CUX1, DCBLD1, DNM3, ELAVL4, EPHA5, ETV1, FHIP1A, FMN1, FNBP1L, GALNTL6, GALR1, HS6ST3, HTR2C, KCNH1, KCNH7, KCNK13, LRRK1, MPPED1, NDST3, NDST4, NFIA, NFIB, NKAIN2, NRP2, NRSN1, PARD3B, PDE3B, PDE4B, PDGFC, PHACTR2, PLXDC2, PPFIBP1, PRKG2, SEMA3D, SETBP1, SH3D19, SLC27A6, SPHKAP, TENM3, TMEM65, TMTC1
Column: 41421_2022_506_MOESM8_ESM.xlsx-Weighted_genes-Unnamed_6
Caption: and VGLL3 neuronal cell types were highly conserved in mammals (Fig. 4d; Supplementary Fig. **S7**)  Supplementary Table S7

Genes (50): ADCY8, ARHGAP6, ATP6V1H, CACNA1E, CCDC85A, CDH2, CDH4, CEP112, CLSTN2, CNTN5, COL25A1, CSMD2, CTNNA3, DAB1, DGKB, DOCK4, DSCAM, EPHA6, GABRA2, GLRA3, GREB1L, GRID2, GRIK4, ITGB8, KHDRBS2, LDLRAD4, LRP1B, PALMD, PDE1A, PTPRD, PTPRO, RALYL, RFX3, RGS20, RGS7, RIMS2, ROBO1, ROBO2, SLIT2, SLIT3, SPOCK3, ST6GALNAC5, TENM1, TENM2, TIAM1, TMEFF2, TMTC1, UNC5C, UNC5D, XKR4
Column: 41421_2022_506_MOESM8_ESM.xlsx-Weighted_genes-Unnamed_7
Caption: and VGLL3 neuronal cell types were highly conserved in mammals (Fig. 4d; Supplementary Fig. **S7**)  Supplementary Table S7

Genes (50): ACVR2A, ANO3, ARHGEF28, ARL15, ARNT2, ATP8B4, BICC1, CABP1, CAMK4, CCDC91, CDH9, CENPP, COL19A1, CTNNA3, DGKH, DPH6, ENTREP2, EPB41L3, EPHB1, GABRB2, GALNT13, GRIA4, GRK3, GRM7, LRRTM3, MAN2A1, MAST4, MCTP1, MEF2C, MGST1, MLIP, NAALADL2, NLK, NR3C2, PATJ, PLCL1, PPARG, RAB3C, RFC3, RGS17, SH3D19, SIDT1, SLC39A11, ST6GAL2, ST6GALNAC3, SV2B, TMEM232, TMTC1, TRPC4, TSPAN5
Column: 41421_2022_506_MOESM8_ESM.xlsx-Weighted_genes-Unnamed_8
Caption: and VGLL3 neuronal cell types were highly conserved in mammals (Fig. 4d; Supplementary Fig. **S7**)  Supplementary Table S7

Genes (50): ABTB3, AFF2, ANKFN1, CALN1, CCBE1, CDH13, COL25A1, CSMD2, DGKB, DGKG, DSCAML1, FCHSD2, FIGN, FRMD3, GABRG3, GALNT13, GAREM1, IL1RAP, KCNAB1, MCOLN3, MEGF11, NHS, NKAIN3, NRP1, NTM, PARD3, PDE10A, PDZRN3, POSTN, PRKG1, PTPRQ, RAB27B, RGS7, RSPO3, SHISA9, SLC24A3, SLC35F4, SLC44A5, SLIT3, SPHKAP, SPOCK3, SPON1, ST3GAL6, ST6GALNAC5, SYNPR, TENM1, THSD7B, TMEM132C, TRPC4, VWC2
Column: 41421_2022_506_MOESM8_ESM.xlsx-Weighted_genes-Unnamed_9
Caption: and VGLL3 neuronal cell types were highly conserved in mammals (Fig. 4d; Supplementary Fig. **S7**)  Supplementary Table S7

Genes (50): ABLIM1, ANO4, BDNF, BRINP2, CABP1, CDH22, DOCK10, DOCK11, EPB41, EPB41L2, EPHA7, ESRRG, FAT3, FRAS1, FSTL4, GPC5, HTR2A, HTR4, KCNK1, KCTD1, KLHL1, LDB2, LRRK1, MAML3, MEIS2, MOXD1, MPP7, MPPED2, NIPAL2, NRG1, NRXN3, PBX3, PDZD2, PRKCB, PTH2R, RCAN2, RND3, SEMA3D, SHC3, SLC16A10, SLC24A2, SLC38A11, SLC4A4, SORCS1, SORCS3, TDO2, TEK, THSD7A, TMTC1, ZEB1
Column: 41421_2022_506_MOESM8_ESM.xlsx-Weighted_genes-Unnamed_10
Caption: and VGLL3 neuronal cell types were highly conserved in mammals (Fig. 4d; Supplementary Fig. **S7**)  Supplementary Table S7

Genes (50): ACVR2A, AFF2, AIG1, ANKFN1, ARHGEF28, ARL15, CCDC146, CCDC91, CDH2, CENPP, CHST11, CRIM1, CTNNA3, DOCK4, DPH6, ENOX1, EPHB1, GALNTL6, GPC6, GRM7, HDAC9, HECW1, HIVEP3, INTS6L, KCNQ5, KCTD1, LRRTM3, MCTP1, MED12L, MGAT5, NETO1, NRG1, NRXN3, NTRK2, PDE4B, PLCL1, PRICKLE1, RAB3C, RFC3, RFX3, RPS6KA5, SCN1A, SH3GL3, SLC26A4, SLC2A13, SLC9A9, SPATS2L, ST6GALNAC3, TMEM179, TMEM232
Column: 41421_2022_506_MOESM8_ESM.xlsx-Weighted_genes-Unnamed_11
Caption: and VGLL3 neuronal cell types were highly conserved in mammals (Fig. 4d; Supplementary Fig. **S7**)  Supplementary Table S7

Genes (50): ALCAM, ATP10B, BCAS1, CD22, CDH20, CLMN, COL4A5, CREB5, CTNNA3, DAAM2, DOCK1, DOCK10, DOCK5, ELMO1, ENPP2, ERBB4, FA2H, FAM107B, FBXL7, FGFR2, FOLH1, FRMD4B, FRMD5, GAB1, GRM3, KANK1, KCNH8, KLHL32, MAN2A1, MOBP, MOG, NCKAP5, PCSK6, PDE1C, PDE4B, PIP4K2A, PLCL1, PLD1, PLP1, RNF220, SEMA6A, SH3TC2, SHROOM4, SLC24A2, SPOCK3, ST18, TMEM144, TMEM63A, VRK2, ZBTB20
Column: 41421_2022_506_MOESM8_ESM.xlsx-Weighted_genes-Unnamed_12
Caption: and VGLL3 neuronal cell types were highly conserved in mammals (Fig. 4d; Supplementary Fig. **S7**)  Supplementary Table S7

Paper: PMC9929086 (part 5 of 11)
